Source: Rummagene, which extracts columns of genes from supplementary tables. Genes are given as human symbols even where the study used another organism, and not in the table's order.

Genes (294): AARS1, ABCD3, ACAA1, ACACA, ACADSB, ACIN1, ACLY, ACOT1, ACOX1, ACTB, ACTN4, ACTR1B, ACTR2, ADSL, AFP, AGK, AHCY, AHSA1, AK4, AKAP8, AKR1C1, AKR1C2, ALB, ALDH18A1, ALDH1A1, ALDH1B1, ALDOA, ALYREF, APEX1, ARF3, ATIC, ATP5F1A, ATP5F1B, ATP5MG, C4B_2, CALR, CAND1, CANX, CAP1, CAPZA1, CAPZB, CCT2, CCT3, CCT4, CCT5, CCT6A, CCT7, CES1, CLTC, CNP, COPA, COPB1, COPG1, CPNE1, CPSF2, CSE1L, CTNNB1, CTNND1, CTPS1, CYB5R3, DDB1, DDOST, DDX1, DDX17, DDX21, DDX3X, DHRS2, DHX15, DHX9, DNAJA1, DNAJA2, DNAJA3, DPM1, EEF1A1, EEF1G, EEF2, EIF2S3, EIF3M, EIF4A3, EIF4G1, EIF5A, ELAVL1, ENO1, EPPK1, FASN, FLNB, FSCN1, G6PD, GANAB, GAPDH, GART, GCN1, GDI2, GFPT1, GIGYF2, GLUD1, GMDS, GPC3, GPI, GSR, GTF2I, H2AZ1, H2BC11, H2BC12, H3-3B, H3C1, H4C1, HACD3, HADHA, HAT1, HNRNPA0, HNRNPA1, HNRNPA3, HNRNPF, HNRNPM, HRNR, HSD17B11, HSP90AA1, HSP90AB1, HSP90B1, HSPA1A, HSPA5, HSPA9, HSPD1, HSPH1, IDH1, IDH2, IGF2BP1, ILF3, IMPDH2, IPO7, IPO9, JUP, KHDRBS1, KIF11, KIF5B, KPNA2, KPNB1, KRT1, KRT10, KRT14, KRT16, KRT17, KRT2, KRT5, KRT6A, KRT8, KRT9, LBR, LDHA, LONP1, LRPPRC, LRRC59, MATR3, MCM3, MYBBP1A, MYH10, MYH9, MYO1B, MYO1C, NAT10, NDUFS7, NIPSNAP1, NME2, NOP58, NPEPPS, NUCLEOLIN, NUP155, OSTC, PABPC1, PAICS, PARK7, PARP1, PCBP1, PCYT2, PDIA3, PDIA6, PEBP1, PEG10, PFAS, PFKL, PFN1, PGK1, PHB1, PHB2, PHF2, PKM, PNO1, PPIA, PPP1CB, PPP2R1A, PPP2R2A, PRDX1, PRDX2, PRDX6, PRKDC, PRMT1, PRPF8, PRPS1, PSMC4, PSMD2, PSME2, PTBP1, QARS1, RACK1, RAN, RANGAP1, RAP1B, RARS1, RHOC, RPL10, RPL10A, RPL12, RPL17, RPL18, RPL21, RPL22, RPL23, RPL23A, RPL26, RPL32, RPL38, RPL39, RPL4, RPL5, RPL6, RPL7, RPL7L1, RPL9, RPN1, RPS10, RPS11, RPS13, RPS15, RPS15A, RPS18, RPS20, RPS3, RPS3A, RPS4X, RPS4Y1, RPS5, RPS8, RPS9, RSL1D1, RTCB, SCCPDH, SDHA, SEC23A, SEC61A1, SERPINE1, SERPINH1, SF3B1, SFPQ, SHMT2, SLC16A1, SLC16A3, SLC25A13, SNRNP200, SPTBN1, SREBF1, SSR1, STAU1, SULT2A1, SURF4, SYNCRIP, TARDBP, TCAF1, TEX13C, TK1, TKFC, TKT, TLN1, TMCO1, TOMM40, TRIM25, TUBA1B, TUBB, TUBB3, TUBB4B, TUFM, TXNDC5, UBA1, UGDH, UGGT1, VAPA, VCP, VTN, XRCC5, XRCC6, XRN2, YWHAG, YWHAH, YWHAZ
Column: 41467_2023_42170_MOESM3_ESM.xlsx-Data1-Unnamed_3
Caption: gels were destained with 50% acetonitrile in 25 mM ammonium bicarbonate and then with **1**  Supplementary Data 1

Paper: PMC10570296
